Gene lists read by software from the paper's tables and supplementary files (Rummagene). Names were converted to human gene symbols, whatever the organism studied; row order is not kept.

Genes (11): LMNB1 ANXA5 PTGR1 ANXA3 S100A6 FAS CHD9 COX5A SRSF3 HADHA HMGB1
Column: 12950_2022_309_MOESM4_ESM.docx-0-Uniprot
Caption: consensus of protein identification and reduce key sources of error in proteomics data processing [**2**]  Additional file 4: Supporting Table 2. Eicosanoid and lipid metabolism related proteins. Pathway description provided by Proteome Discoverer 2.4

Genes (20): CALR DHX15 ANXA1 EEF1B2 PGK1 P4HB HNRNPU MYH9 CAPG TIMM50 HMGB2 SPAG1 KRIT1 EEF1A1 PHB2 LDHA LMNA RAP1A C6orf58 FLNA
Column: 12950_2022_309_MOESM3_ESM.docx-0-Uniprot_ID
Caption: < 0.05 in their normalized abundance between control and treated cells. This equates to **1**  Additional file 3: Supporting Table 1. Proteins with changes in expression following the induction of inflammation

Paper: PMC9438320
